Paper: PMC10711738
Source: Rummagene, which extracts columns of genes from supplementary tables. Genes are given as human symbols even where the study used another organism, and not in the table's order.

Column: zns8367.nxml--Abbreviation
Caption: scanning confocal micrograph (Olympus). Primary and secondary antibodies used for immunofluorescence are listed in **Tables 1**  Primary antibodies used in this studyNFIAPROX1GFPGLYT1CX36BRN3BCARCALBCHATVGLUT3THSYT2PKARIIβCSENPKCGSVIMGFAPCTBP2REEP6CASP3PHH3DNER
Genes (17): SYT2 SLC17A8 NFIA DNER CHAT KCNIP3 TH PROX1 PRRT2 GJD2 REEP6 CTBP2 VIM CASP3 GFAP POU4F2 CALB1
